Gene lists read by software from the paper's tables and supplementary files (Rummagene). Names were converted to human gene symbols, whatever the organism studied; row order is not kept.

Genes (7): ID4 IRF5 LGR6 NPNT RNF125 ST6GALNAC4 WHRN
Column: 1750-2187-9-5.nxml--Gene_symbol
Caption: gene expression in the cells. A comparison of the data from Samples #2 and #**3**  Endoglin-dependent BMP-2-induced genes in PDL-L2 cellsDataset # 1 (a)DFNB31NPNTLGR6RNF125ID46330416G13Rik1110065B09RikDLX1, antisenseST6GALNAC4PTGD2IRF5

Genes (6): FST GAPDH GRHL1 ID4 SMAD6 TGFB3
Column: 1750-2187-9-5-S4.docx-0-Gene_symbol
Caption: Technologies, Carlsbad, CA. The sequences of the primers used are provided in Additional file **4**  Additional file 4Primers used in this study  Click here for file

Paper: PMC4062770
